Paper: PMC5741867
Source: Rummagene, which extracts columns of genes from supplementary tables. Genes are given as human symbols even where the study used another organism, and not in the table's order.

Column: 12864_2017_4363_MOESM2_ESM.xlsx-Classes_284-GENE_SYMBOL
Caption: The first list of genes (List1) consists of 9530 unique genes (**2**)  List of 9,530 unique genes differentially expressed in list (List1). (XLSX 2360 kb)
Genes (277): STING1, RNASE6, TOLLIP, LCK, FUT4, PLBD1, TGFBR1, SVIL, STIM1, AZU1, NME6, ITGA4, PREX1, CLIC1, KIT, CD53, VASP, ITGAL, APOBEC3F, VIM, PIK3CG, CASP6, ANXA7, ARPC1A, KIZ, CRADD, CHID1, C3, IL16, MAN2B1, ACTR3B, ITGB2, EGLN2, RNF130, TLR4, ARHGDIB, CST4, NSMAF, LYST, CXCL13, ARSB, ATP6V1H, SERPING1, GLRX, SUN2, TYROBP, DNAJC25-GNG10, ADRB2, TXNIP, RPIA, TPI1, DGKD, IFI6, ACOD1, CORO1A, TMSB10, RASGRP2, RAC2, MYO1F, NLRP1, ACOX3, CCDC85B, ECH1, TOP2B, CXCL16, CCL20, ARHGAP4, ATP6AP1, NEK6, DHX58, BCL2L14, DGAT2, COMT, MAVS, NCF1, CD9, ABR, RHOB, FOXS1, ID3, GSR, GNAI2, KCTD11, ASB1, IP6K2, PRDX5, CADM1, AIF1, FHOD1, MTSS1, CITED2, HMOX1, GRAMD4, HAUS8, FUCA2, STMN1, FCER1G, GPCPD1, FGGY, SH2B1, CHI3L1, CXCR2, SLC11A1, MTHFS, XAF1, PSMC5, ACAD8, CASP12, COQ3, CD163, NHERF1, MYO18A, GALK1, EDN1, ANXA2, ALDOC, ITM2B, CCR3, CAPN7, TIRAP, KAT5, B4GALNT1, PIK3C2B, CYB5R4, CMTM7, DDIT3, ALOX12, SERTAD3, MAN2A2, CNTFR, CD52, PIK3R3, MSN, FGD3, BCL7C, HK3, CTSF, SDCBP, VNN2, GUSB, TPM3, EIF2B1, PGD, SSH1, PYCR2, SH3KBP1, GALE, TRDMT1, P4HB, GYG1, GAS6, ITK, STEAP3, LTA, GP1BA, C3AR1, SKAP1, HEXB, IFNAR1, MITF, SDS, TXNRD2, PI4KA, MRPL41, NFKBIA, ATP6AP2, LILRA1, LGALS1, CASP2, CFH, MYLIP, HCLS1, VAT1, SPHK2, CCR1, TBK1, CCL24, TLE5, PLP2, TNFRSF21, ARHGEF6, ECHS1, HSPB2, SERPINF2, TXNRD1, HLX, RETN, TALDO1, CYBB, FIS1, PTPN6, LSP1, PGK1, NUDT2, FAH, DIAPH1, ARHGAP26, CD1A, MRAS, CHL1, MYO9B, CCAR2, HMGB2, ABHD2, LTBR, TNFSF13B, PDXK, DBN1, MX1, UPK3A, MAEA, ORAI1, LAT2, HEXA, GALK2, ARPC2, GPI, ING1, MBP, PROC, NAPRT, IL13RA1, SMAD7, TNFRSF1A, SOD2, EOMES, BAG4, DDX41, CAPN3, IL18, GRB10, SMPD2, CD48, TSPO, SPG21, FAS, CCDC47, CHST15, JUNB, TMBIM6, SLC35C1, ICAM1, CTSB, TICAM1, TTL, ST6GALNAC6, SELL, IL27, ACADS, PLA2G4A, SLC25A4, PTEN, PARK7, IL1RN, CAP1, BAD, MFSD8, TNFAIP3, TRAF7, LONP2, APH1A, ANXA5, HPS6, PLAU, NFAM1, SYNGR3, CD27, TMSB4X, CLN8, ZNF287, DNASE2, SIGIRR, ADAM10, PIAS3, AKR1A1, FUS, CXCL5

Column: 12864_2017_4363_MOESM4_ESM.xlsx-DEG_209-GENE_SYMBOL
Caption: The second list of genes (List2), consists of 15**4**  List of 154 unique genes differentially expressed in list (List2). (XLSX 35.1 kb)
Genes (129): MAOA, C3, PTPN1, ATP9A, FYB1, HCN3, PIK3R5, TMCC1, CLEC2D, ALPK1, WWP1, SBNO1, SH3BP2, ABHD2, STAT2, CCR5, PIM1, TSC22D3, CD163, VSIG4, TGFBI, IL18RAP, ASB4, VMO1, ANKRD22, CSTB, ADAM17, PELI1, CAPN3, TNFRSF1A, TINAGL1, ZFC3H1, ATAD2B, RIPK3, SLAMF7, B4GALT5, CXCL13, ABHD17C, FAS, C5AR1, CXCL16, RANBP9, ECE1, KCNJ15, GATA1, IFNGR1, DGAT2, DBN1, ZFAND5, SOCS6, CD300LG, MMP2, GYG1, JAK2, CAMK1, RNF19B, ST3GAL4, ETV7, TNK2, PRDM1, SLC39A1, FFAR2, IL15, IFNGR2, TANK, LRRK2, HNRNPLL, TXNIP, PIGL, ATP1B1, HMOX1, SOD2, SERPING1, FCGRT, LCP1, LYSMD1, IL4R, PLEKHO2, NIBAN1, IFITM1, TRIM26, ACVR1B, ORC4, PLIN3, ARHGEF40, MCTP2, SEMA4A, MIDEAS, GAS7, ADGRE3, GPNMB, TNFSF13B, TEC, CCL5, CEBPB, TGM3, SLC7A7, ASCL2, SIGLEC5, CCDC47, TIMP1, NFAM1, CLIP2, PDCD1LG2, SNRPC, ANXA1, PBXIP1, SELL, SIGLEC7, C3AR1, PRRG4, BTBD1, CSPP1, MCL1, HCK, CYBRD1, MS4A7, CD34, PLOD1, TLR4, CNDP2, RELT, ADAM15, IRF1, CERS4, PKP4, PDXK, ASRGL1, MYBPH

Column: 12864_2017_4363_MOESM5_ESM.xlsx-Additional_file_2_DEG_185-GENE_SYMBOL
Caption: The third list of genes (List3) consists of 116 unique genes (18**5**)  List of 116 unique genes differentially expressed in list (List3). (XLSX 22.9 kb)
Genes (95): CXCL13, SIGLEC5, ABHD2, TNK2, IL18RAP, ADGRE3, TXNIP, LYSMD1, SNRPC, DGAT2, CCDC47, ANXA1, MYBPH, NIBAN1, IRF1, FYB1, IFITM1, C3, PDXK, PIK3R5, JAK2, IFNGR1, PTPN1, PELI1, ASB4, BTBD1, TANK, RELT, IFNGR2, GYG1, PIM1, B4GALT5, SLC39A1, TGM3, HMOX1, CYBRD1, CLEC2D, CLIP2, MCTP2, TNFRSF1A, C3AR1, PDCD1LG2, NFAM1, FAS, C5AR1, ATP1B1, PRDM1, ATP9A, IL15, SELL, ANKRD22, HCK, WWP1, MCL1, MS4A7, KCNJ15, TNFSF13B, ST3GAL4, VMO1, CERS4, FFAR2, PKP4, DBN1, RIPK3, CD300LG, TIMP1, CEBPB, ECE1, ADAM15, SH3BP2, ZFAND5, TINAGL1, SOCS6, ASCL2, CD34, CD163, SOD2, CCL5, VSIG4, SIGLEC7, SLC7A7, IL4R, ADAM17, TLR4, LCP1, CCR6, CSTB, ORC4, CXCL16, ALPK1, STAT2, LRRK2, TEC, SERPING1, CAPN3

Column: 12864_2017_4363_MOESM1_ESM.xlsx-Feuil1-Gene_Name
Caption: (88 samples) were kept to fit the technical constraints of this technique. Total RNA (**1**)  Sequences of oligonucleotide primers tested by quantitative RT-PCR analysis. Gene name: name of the gene; Gene description: informations on the gene’s molecular function; Forward Primer; Reverse Primer. (XLSX 11 kb)
Genes (24): SOD2, KAT5, GALK2, STMN1, EPRS1, CERS4, RAB31, MSN, FAS, LCK, CHIT1, VNN2, SSH1, ANXA7, TFRC, HSD17B11, VAT1, MYLIP, JAK2, ADAM10, CHI3L1, COMT, RARA, CLEC2D

Column: 12864_2017_4363_MOESM3_ESM.xlsx-List1-GENE_SYMBOL
Caption: The first list of genes (List1) consists of 95**3**  List of 284 unique genes differentially expressed in list (List1) included in non-generic biological functions (n=30). Generic biological functions include functions such as morphogenesis, transcription, locomotion. Gene name: name of the gene; Gene description: informations on the gene’s molecular function; Cluster: cluster in which the gene is classified by HAC; Time point: time measurement where the gene is DE; Expression: whether the DEG is up or down-regulated. (XLSX 21.2 kb)
Genes (279): CFH, ARHGAP26, GYG1, HMOX1, TMBIM6, PLAU, SERPING1, CXCL5, CYBB, MAN2A2, CXCL16, MTSS1, CCDC85B, LTBR, NME6, SKAP1, TRDMT1, ABHD2, KIT, SERPINF2, IFNAR1, CHI3L1, CNTFR, ANXA7, APOBEC3F, SIGIRR, PDXK, BCL7C, TBK1, TMSB10, AZU1, NUDT2, FOXS1, BAD, CST4, HMGB2, CASP12, TTL, ATP6AP1, ADAM10, TLR4, TSPO, ICAM1, CCL24, RNASE6, LTA, PTPN6, GALK2, GAS6, FCER1G, FAS, SLC11A1, TNFSF13B, VNN2, PGD, VAT1, CAPN7, C3, RASGRP2, JUNB, STIM1, GRAMD4, HLX, NFAM1, DGAT2, PLP2, KIZ, SELL, CHST15, NFKBIA, C3AR1, IL18, IL13RA1, TNFRSF21, HK3, RAC2, CCL20, ACOX3, TGFBR1, SDS, TPI1, CCAR2, APH1A, CHID1, PYCR2, SERTAD3, SDCBP, CYB5R4, CAP1, ACTR3B, COMT, PIK3R3, COQ3, CCR1, NSMAF, TXNIP, HPS6, MTHFS, TOLLIP, CCR3, ACOD1, PSMC5, SH2B1, NLRP1, CCDC47, RPIA, ACADS, MAN2B1, SUN2, ANXA2, CD52, FUT4, HSPB2, VASP, ARPC2, PROC, ATP6V1H, TYROBP, ZNF287, ITM2B, ITGA4, GNAI2, KCTD11, CMTM7, PIAS3, SYNGR3, FUS, ID3, PTEN, FUCA2, SOD2, CTSB, ITGB2, FHOD1, TNFAIP3, CLN8, IP6K2, CD27, MYO1F, PRDX5, SSH1, VIM, CRADD, EOMES, STMN1, RHOB, ARHGEF6, SMPD2, CHL1, LYST, ACAD8, FGGY, CITED2, PDAP1, MYLIP, CD163, MITF, CD53, CAPN3, MSN, CORO1A, STING1, CTSF, LONP2, RNF130, CD1A, XAF1, MAEA, CASP6, SLC35C1, PI4KA, GALK1, ORAI1, IL27, AKR1A1, LGALS1, ABR, SMAD7, GP1BA, EDN1, MBP, ADRB2, NCF1, IFI6, MYO9B, ARPC1A, FAH, TALDO1, SVIL, GPI, DNAJC25-GNG10, MRAS, ALOX12, CD48, INPPL1, ING1, IL16, ATP6AP2, DHX58, GLRX, ITK, TLE5, GUSB, TOP2B, LAT2, ANXA5, RETN, LCK, PLBD1, ARSB, HCLS1, ARHGAP4, ARHGDIB, TXNRD1, DBN1, CADM1, DGKD, CXCL13, TMSB4X, DDX41, DDIT3, GSR, ST6GALNAC6, PIK3C2B, SPHK2, PIK3CG, CD9, GRB10, ALDOC, ITGAL, TPM3, PLA2G4A, NAPRT, PARK7, UPK3A, MAVS, NEK6, TNFRSF1A, BCL2L14, AIF1, LSP1, NHERF1, TICAM1, SLC25A4, FGD3, LILRA1, SH3KBP1, EIF2B1, ASB1, ECH1, DIAPH1, MFSD8, TIRAP, CXCR2, IL1RN, PREX1, ECHS1, CASP2, BAG4, TXNRD2, CLIC1, PGK1, DNASE2, FIS1, MRPL41, STEAP3, TRAF7, MX1, GPCPD1, EGLN2, P4HB, MYO18A, HEXB, HAUS8, B4GALNT1, HEXA, SPG21, KAT5, GALE
